Paper: PMC12343362
Source: Rummagene, which extracts columns of genes from supplementary tables. Genes are given as human symbols even where the study used another organism, and not in the table's order.

Column: mmc1.docx-0-Gene
Genes (5): BEST1 MITF NANOG RLBP1 RPE65

Column: mmc2.docx-0-Antibody
Genes (5): BEST1 MERTK RLBP1 RPE65 TJP1
